Paper: PMC9718833
Gene lists read by software from the paper's tables and supplementary files (Rummagene). Names were converted to human gene symbols, whatever the organism studied; row order is not kept.

Column: 41467_2022_34055_MOESM4_ESM.xlsx-Sheet3-hgnc_symbol
Caption: these scores across the four subfamilies to generate an average “promiscuity” index (Supplementary Data **1**)  Supplementary Data 1
Genes (265): ADCYAP1R1, ADGRD1, ADGRE2, ADGRE5, ADGRG1, ADGRG2, ADGRG3, ADGRL1, ADORA1, ADORA2A, ADORA2B, ADORA3, ADRA1A, ADRA1B, ADRA1D, ADRA2A, ADRA2B, ADRA2C, ADRB1, ADRB2, ADRB3, AGTR1, AGTR2, APLNR, AVPR1A, AVPR1B, AVPR2, BDKRB1, BDKRB2, BRS3, C5AR1, CALCR, CASR, CCKAR, CCKBR, CCR1, CCR10, CCR2, CCR3, CCR4, CCR5, CCR6, CCR7, CCR8, CCR9, CHRM1, CHRM2, CHRM3, CHRM4, CHRM5, CMKLR1, CNR1, CNR2, CRHR1, CRHR2, CX3CR1, CXCR1, CXCR2, CXCR3, CXCR4, CXCR5, CXCR6, CYSLTR1, CYSLTR2, DRD1, DRD2, DRD3, DRD4, DRD5, EDNRA, EDNRB, F2R, F2RL1, F2RL2, F2RL3, FFAR1, FFAR2, FFAR3, FFAR4, FPR1, FPR2, FPR3, FSHR, FZD1, FZD10, FZD2, FZD3, FZD4, FZD6, FZD7, FZD9, GALR1, GALR2, GALR3, GCGR, GHRHR, GHSR, GIPR, GLP1R, GLP2R, GNRHR, GPBAR1, GPER1, GPR101, GPR119, GPR12, GPR132, GPR139, GPR17, GPR174, GPR18, GPR183, GPR20, GPR22, GPR26, GPR27, GPR3, GPR31, GPR33, GPR34, GPR35, GPR37, GPR37L1, GPR39, GPR4, GPR55, GPR6, GPR65, GPR68, GPR75, GPR78, GPR84, GPRC6A, GRM1, GRM2, GRM3, GRM4, GRM5, GRM6, GRM7, GRM8, GRPR, HCAR1, HCAR2, HCAR3, HCRTR1, HCRTR2, HRH1, HRH2, HRH3, HRH4, HTR1A, HTR1B, HTR1D, HTR1E, HTR1F, HTR2A, HTR2B, HTR2C, HTR4, HTR5A, HTR6, HTR7, KISS1R, LHCGR, LPAR1, LPAR2, LPAR3, LPAR4, LPAR5, LPAR6, LTB4R, LTB4R2, MAS1, MC1R, MC2R, MC3R, MC4R, MC5R, MCHR1, MCHR2, MLNR, MRGPRD, MRGPRX1, MRGPRX2, MRGPRX3, MRGPRX4, MTNR1A, MTNR1B, NMBR, NMUR1, NMUR2, NPBWR1, NPBWR2, NPFFR1, NPFFR2, NPSR1, NPY1R, NPY2R, NPY4R, NPY5R, NTSR1, NTSR2, OPN4, OPN5, OPRD1, OPRK1, OPRL1, OPRM1, OXER1, OXGR1, OXTR, P2RY1, P2RY10, P2RY11, P2RY12, P2RY13, P2RY14, P2RY2, P2RY4, P2RY6, PRLHR, PROKR1, PROKR2, PTAFR, PTGDR, PTGDR2, PTGER1, PTGER2, PTGER3, PTGER4, PTGFR, PTGIR, PTH1R, PTH2R, QRFPR, RAMP3, RXFP1, RXFP2, RXFP3, RXFP4, S1PR1, S1PR2, S1PR3, S1PR4, S1PR5, SCTR, SMO, SSTR1, SSTR2, SSTR3, SSTR4, SSTR5, SUCNR1, TAAR1, TACR1, TACR2, TACR3, TBXA2R, TRHR, TSHR, UTS2R, VIPR1, VIPR2, XCR1
